Paper: PMC7156829
Source: Rummagene, which extracts columns of genes from supplementary tables. Genes are given as human symbols even where the study used another organism, and not in the table's order.

Column: CAS-111-1279-s002.xlsx-Table_S1-Table_S1_Differentially_expressed_proteins_in_exosomes
Caption: expressed proteins were identified (FDR < 0.05, fold change > 2; Figure S3C, Table **S1**)  TableS1‐S3  Click here for additional data file
Genes (147): PRSS57, RPL37A, RANBP1, ATP5F1A, RAB2A, CLTC, DHX9, TLN1, PRC1, MDH2, TSPAN14, COPS3, SRSF2, RPS8, VPS37B, PARP1, RPS3A, TRIM28, TUBB, CHMP4B, TUBA4A, MYADM, NUTF2, CCT8, ALDH16A1, RACK1, NUCLEOLIN, KIF23, MOCS1, LIMS1, CIT, FBL, DNAJA1, ASS1, B2M, HVCN1, CLTA, HSPD1, HTRA3, MFGE8, SMARCA5, SMOC1, RAN, STMN1, LNPEP, HSPA4, CD38, PSMC3, RAP1B, SNRNP70, WARS1, KIF4A, HLA-A, SLC1A5, XPO1, STOM, ACLY, MIF, PPP2R1A, SDCBP, H3-3A, PRMT1, RAB14, COPA, TPT1, NHERF1, RPL23, ITGB3, RPL10, SCCPDH, MVB12B, EIF3E, MSN, CPNE3, RPS7, WDR1, RACGAP1, IFIT3, SNRNP200, S100A1, HSPE1, TOP1, CAPZB, H1-5, ECHS1, ACAP1, PDCD6IP, MACROH2A1, GNB1, DARS1, GLG1, CAPG, LGALS3BP, PPIA, PDLIM1, CEP162, SLC25A3, MCM2, FTH1, FLOT1, CBX3, SRSF1, RPL27A, FARSA, TOP2B, IGLL1, KIF20A, VARS1, SLC44A1, CD9, NACA, RPS3, HNRNPD, GNB2, PDIA6, PYGB, RPL18, SLC7A5, CCT5, HABP2, ARF5, NMT1, ABI1, RPL3, PLEK, MDK, LYN, SWAP70, HNRNPDL, UGT3A2, NUCB1, RPL10A, PPP1R7, ILK, SLC44A2, CAD, CDC42, SCAMP3, BUB3, MYH9, KHSRP, FN1, NOG, ACTR2, RPL13A, ANXA6, AARS1

Column: CAS-111-1279-s002.xlsx-Table_S2-Table_S2_Nodes_of_the_TieDIE_integrated_network
Caption: expressed proteins were identified (FDR < 0.05, fold change > 2; Figure S3C, Table **S1**)  TableS1‐S3  Click here for additional data file
Genes (56): SLC1A5, MSN, MCM2, PPP2CA, FARSA, GLG1, VARS1, PRMT1, ABI1, BUB3, NUCLEOLIN, FN1, LIMS1, CAD, CDC42, RAB14, SNRNP200, MIF, AARS1, ITGB3, ACLY, YBX1, WARS1, GNB2, LYN, STMN1, DNAJA1, KIF23, HSPA4, TUBB, PDCD6IP, B2M, RANBP1, CLTC, FTH1, RAN, COPA, TRIM28, ECHS1, XPO1, SLC7A5, PSMC3, TPM4, CD9, HSPD1, RAB2A, MDH2, CD38, EIF3E, PARP1, ILK, DHX9, PPP2R1A, KHSRP, PDIA6, DARS1

Column: CAS-111-1279-s002.xlsx-Table_S2-Unnamed_1
Caption: expressed proteins were identified (FDR < 0.05, fold change > 2; Figure S3C, Table **S1**)  TableS1‐S3  Click here for additional data file
Genes (47): TMEM97, SSR1, SCT, DCLK2, NSUN3, NFIC, STXBP4, GATA3, ZSWIM6, CHD6, TP53, PPME1, NUP50, IQCK, ZC3H6, MYLK, APLF, FBXO32, CUEDC1, CALM1, AP4M1, STX11, NCALD, TPMT, MAP4K5, GRAP, H2AC11, RAB11A, NR3C2, NAT9, BLOC1S3, PSEN2, SENP2, SLC60A2, TCP11L2, KCTD9, ERN1, RNF141, ARHGAP11A, NTRK1, STUB1, TRIM17, MLKL, HIPK2, ZSCAN22, DNAJC5B, APBB1

Column: CAS-111-1279-s002.xlsx-Table_S2-Unnamed_2
Caption: expressed proteins were identified (FDR < 0.05, fold change > 2; Figure S3C, Table **S1**)  TableS1‐S3  Click here for additional data file
Genes (54): WEE1, FLAD1, TRIP10, CCND3, ITGA5, NUP98, STIP1, NCOA2, HSPA5, TAF11, RBM17, SNAP29, KPNB1, PSMD4, CCND1, MVD, CNOT3, HGS, LAMA4, ATXN3, BAX, TAF13, NCOA1, NR1H3, REL, MITF, MAX, EFTUD2, SMAD4, NEDD4, CTNNB1, NR1H4, CDC45, JAK1, CNOT1, IFNAR1, CTTN, SMC3, TYK2, SP1, DIAPH1, EIF4A3, DDX46, NR0B2, HMGB1, PGD, NCOA3, XPO5, TAF12, PRKDC, DIAPH2, CSK, TSC1, PSMD1

Column: CAS-111-1279-s002.xlsx-Table_S2-Unnamed_3
Caption: expressed proteins were identified (FDR < 0.05, fold change > 2; Figure S3C, Table **S1**)  TableS1‐S3  Click here for additional data file
Genes (54): TPR, ARNT, GHR, HUWE1, RELA, TCERG1, RFC1, APP, AIM2, CDK7, TRIP6, EIF3H, SMNDC1, IRF1, CD74, TBP, EIF3A, CDK4, UNG, EIF4B, FDFT1, RNPS1, RBMX, ATM, RUVBL1, PTK2B, SF3A1, DAB2, CDK5, HDAC3, IRF9, NUP35, EP300, U2AF2, IRF5, MEF2C, DNAJB2, CDK9, RAB11B, IKBKB, FGR, APC, IRF8, NRF1, RAB5B, RANBP2, ATR, SF3A3, PRPF8, IRF3, RFX5, SFN, FANCF, BUB1

Column: CAS-111-1279-s002.xlsx-Table_S2-Unnamed_4
Caption: expressed proteins were identified (FDR < 0.05, fold change > 2; Figure S3C, Table **S1**)  TableS1‐S3  Click here for additional data file
Genes (54): PPM1B, MDM2, NFYA, AP1B1, AXIN1, SF3B1, TRIM21, KIT, DAXX, XRCC1, PQBP1, USP7, STAT2, CHERP, LMAN2, EMD, PXMP4, ASPSCR1, FBXO5, UBE2I, NR4A1, HIF1A, NFYC, STAT6, NOP56, PBX3, PARK7, ABCB8, USP39, XRCC5, JUP, NFYB, UBE2B, DNMT1, DDX23, MDM4, GAPDH, NUP214, UBE2N, UBE2C, PPARGC1A, ACOT8, BRCA2, CACNA1A, THRA, HIP1, UBE2A, SF3B3, EZH2, AIRE, XRCC6, GNAZ, FOS, BRCA1

Column: CAS-111-1279-s002.xlsx-Table_S2-Unnamed_5
Caption: expressed proteins were identified (FDR < 0.05, fold change > 2; Figure S3C, Table **S1**)  TableS1‐S3  Click here for additional data file
Genes (54): MAGED1, SIRT1, SOD1, BCL3, CD63, YES1, CSNK1D, TAF7, PSME3, PIN1, PMS2, WAS, RAE1, SPI1, NFKBIB, RPA2, DDX5, ARPC3, TFE3, SF3B2, SNRNP40, RNF5, EIF2AK3, GOT1, NUP54, PPIH, UGP2, MCM5, RPA1, FOXO4, DHX15, PPIE, PRDX1, CHD8, DNMT3A, TAF15, RCHY1, AKT1S1, SQSTM1, ERCC2, MCM7, CSNK1E, GSK3A, CSNK2B, WASF2, BPGM, SLC3A2, UBC, GSK3B, PSMA6, DDX3X, AKR1A1, ERBIN, FOXO3

Column: CAS-111-1279-s002.xlsx-Table_S2-Unnamed_6
Caption: expressed proteins were identified (FDR < 0.05, fold change > 2; Figure S3C, Table **S1**)  TableS1‐S3  Click here for additional data file
Genes (37): TAF5, BTRC, NR3C1, EIF3F, STAT1, NUP153, MSH2, RAB3A, NCOR1, SIAH1, NFKB1, HNRNPC, DOK1, ABL1, SIN3A, SF3B4, TRAF3, AKAP8L, SNUPN, SNRPB, PSMB3, GP1BB, SNW1, PSMB8, TAF9, HNRNPUL1, TAF1, STAT5A, PML, HNRNPU, ATF2, CDC20, ETV4, TAF6, HNRNPK, NFKB2, NCOR2

Column: CAS-111-1279-s002.xlsx-Table_S3-Unnamed_1
Caption: expressed proteins were identified (FDR < 0.05, fold change > 2; Figure S3C, Table **S1**)  TableS1‐S3  Click here for additional data file
Genes (31): FN1, SLC1A5, TPM4, AARS1, CD38, TUBB, CDC42, CAD, MDH2, PPP2CA, LYN, FTH1, DARS1, MIF, ECHS1, HSPD1, RANBP1, PARP1, RAN, ITGB3, HSPA4, WARS1, PRMT1, PSMC3, CD9, B2M, FARSA, SLC7A5, KHSRP, PPP2R1A, VARS1
